Source: Rummagene, which extracts columns of genes from supplementary tables. Genes are given as human symbols even where the study used another organism, and not in the table's order.

Genes (14): TIMP3, CRABP2, COL5A2, STC2, STC1, COL1A1, FBN1, SPARC, COL5A1, COL3A1, LOXL2, COL1A2, COL4A1, LAMC1
Column: mv-v15-2488.nxml--Gene_symbol
Caption: in three independent HTM cell lines different from the one used for array hybridization (**Table 4**)  Validation of gene expression changes after transfection with hsa-miR29bFoldCOL1A2COL5A2COL5A1COL3A1COL1A1COL4A1STC1LOXL2STC2FBN1LAMC1SPARCCRABP2TIMP3

Genes (37): TNC, AKR1C2, COL3A1, STC2, COL4A1, RECK, HNMT, TAF11, SERPINH1, PER2, DUSP1, NR4A2, LYPD1, MMP14, STC1, PPIC, COL5A2, ABCB6, COL1A2, COL5A1, POGLUT2, FBN1, LOXL2, FSTL1, CRABP2, P3H4, LAMC1, TMF1, TNFAIP6, SPARC, MYOZ1, COL1A1, MFAP3, ADAM12, SERPINB2, TIMP3, AKR1C1
Column: mv-v15-2488.nxml--Symbol

Paper: PMC2786891
